Paper: PMC12459279
Source: Rummagene, which extracts columns of genes from supplementary tables. Genes are given as human symbols even where the study used another organism, and not in the table's order.

Column: v2.xml-Table_1-MMP
Genes (11): MMP9, MMP10, MMP17, MMP26, MMP3, MMP2, MMP13, MMP8, MMP14, MMP7, MMP12

Column: v2.xml-Table_2-MMP
Genes (5): MMP2, MMP9, MMP7, MMP12, MMP14
